Gene lists read by software from the paper's tables and supplementary files (Rummagene). Names were converted to human gene symbols, whatever the organism studied; row order is not kept.

Genes (8): CCT4, CCT8, CCT3, CCT5, TCP1, CCT6A, CCT2, CCT7
Column: NIHMS1628789-supplement-3.docx-0-4Å_resolution_cryo-EM_Cong_et_al_2010
Caption: framework (Hinsen et al., 2000; Ming and Wall, 2005; Zheng and Brooks, 2005). See **Supplementary Methods**

Paper: PMC7914283
